Gene lists read by software from the paper's tables and supplementary files (Rummagene). Names were converted to human gene symbols, whatever the organism studied; row order is not kept.

Genes (6): G6PC1 APOLD1 PPP1R1A TIMP1 TUBB2B SCNN1G
Column: 41065_2020_Article_152.nxml--Gene_Name
Caption: into a training set (n = 300) and an internal testing dataset (n = 29**1**)  Details of features selected by multivariate Cox proportional hazard regression model with LASSO penaltyAPOLD1C9orf66G6PCPPP1R1ASCNN1GTIMP1TUBB2B

Paper: PMC7470605
